Paper: PMC7131892 (part 115 of 222)
Gene lists read by software from the paper's tables and supplementary files (Rummagene). Names were converted to human gene symbols, whatever the organism studied; row order is not kept.

Column: NIHMS1554664-supplement-Sup_DataSet_4.xlsx-GO_MDD_FB-Unnamed_34
Genes (157): ACOT6, ACSF2, ACVRL1, ADCY10, ADIPOQ, AGT, ANK3, AQP1, ARPC5, ATG16L1, ATXN7L3, AUH, AXIN1, BACH2, BAG4, BMP8A, CA2, CAMK2A, CAMSAP3, CARS1, CAT, CATSPERE, CD40, CEACAM5, CELF5, CELSR1, CENPK, CHMP2B, CTTN, CYBA, CYP19A1, CYP26A1, DDX17, DFFB, DGKA, DNAJC3, DNM2, DUSP6, EDN1, EHD1, ELP4, ERCC4, FADD, FIG4, FKBP1B, FOXA1, GCN1, GNAS, GOLGA3, GPI, GRIN2D, GSK3B, GSTA4, HNRNPU, HSPB8, HTR2A, ID2, IDO1, INHBA, INSIG2, ITPK1, ITPR2, JAKMIP1, KANSL2, KATNAL1, KCNH2, KCNIP3, KCNK2, KHSRP, KIDINS220, KLC1, KLHL42, KRT1, LLGL2, LONRF2, LPIN3, MACROH2A1, MCOLN1, MEF2C, MIEF2, MSH2, MTRFR, NBN, NFATC1, NLGN2, NLRX1, NPC1, NR4A3, NR6A1, NRG1, NRXN1, NUP50, OLFM2, P2RX7, PARK7, PCM1, PDCD2, PDE3A, PDGFRB, PER1, PIK3C2B, PIK3R1, PITX1, PKD2, PKP2, PPP3CA, PPP4R4, PRKCA, PRNP, PSMC5, PURB, RAB38, RANBP3L, RBX1, RGCC, RHOQ, RNF123, ROBO2, SDHAF2, SEMA3A, SIX3, SLC17A7, SLC2A10, SLC4A2, SLC4A4, SMC3, SOD1, SPRED1, SPTBN1, SRPK1, STAG1, STAU1, STK11, STK24, SUN2, SYT10, SYT4, TAF5L, TAS2R13, TMOD3, TOMM40, TRIM37, TRIM71, TTN, ULK2, USP10, USP36, WDPCP, WDR82, WNT5A, YKT6, YWHAE, ZC3H12A, ZFYVE21, ZNF365, ZNF395, ZWILCH

Column: NIHMS1554664-supplement-Sup_DataSet_4.xlsx-GO_MDD_FB-Unnamed_35
Genes (151): AAAS, ACTN2, ADAMTS9, AFAP1L2, ALKBH5, ANGPT4, ANXA4, ARPP19, ASB2, AURKA, BAG4, C12orf76, CACNA1D, CACNB4, CADM4, CAMK2B, CAV3, CCSAP, CD79A, CD86, CDC14A, CDK1, CDK4, CDK5RAP3, CDK9, CEACAM1, CEP19, CEP89, CHMP5, CLN6, CRK, CTC1, CUL9, CYCS, CYP39A1, DCTN2, DHODH, DLX2, DMPK, DUSP10, DYNC1LI2, DYNC2I1, EIF2B2, EPC2, EPHB2, ERBB3, ERLIN2, EVPL, FBXO31, FGF9, FOXN4, GINS4, GNAT3, GRAMD4, GTF2H1, HARS2, HDAC1, HDAC3, HOXC11, HSPH1, ID2, IKBKB, IMPA1, ITGA8, JUND, KCNB1, KCNJ2, KCNN2, KIF20A, KL, KMO, LDB1, LGALS13, LRP6, LYRM1, MACROH2A2, MADD, MAGOH, MAPK3, MCM5, MT3, MTA2, MX2, NAA15, NCOA2, NEFH, NEK6, NEMP1, NR1D1, NRG1, NUDT19, OBSCN, OPLAH, P2RX4, PICK1, PITX3, PKP2, PLS1, PPL, PPP1R3C, PSEN1, PSME1, PTK2B, PTPRN2, RAB35, RAD23A, RAMP2, RANBP1, RB1, RCOR1, REL, REST, RFFL, RIPK1, RIPK2, RPS6KA4, RPS6KA5, RTN4RL2, SCN1B, SEC23IP, SEMA3C, SIRT1, SLC25A24, SLC27A4, SLC3A2, SLC8B1, SLC9A1, SNX4, SOD1, SPAG16, SPOCK1, SREBF1, SYNE2, TAF5, TBX5, THRB, TNR, TRAF6, TREM1, TRPM3, TSG101, TUT1, UBOX5, UCMA, USP13, USP8, VAV3, WNT6, XRCC3, YWHAE, ZNHIT1

Column: NIHMS1554664-supplement-Sup_DataSet_4.xlsx-GO_MDD_FB-Unnamed_36
Genes (151): ACP2, ACTB, ADARB1, AIF1L, ARHGEF1, ARID1A, ATP1A3, ATP1B2, ATP8B1, AURKA, BAX, BBS4, BMERB1, BOLL, BPNT2, BRMS1, CABIN1, CACNA1A, CAMK2B, CAPZB, CCAR2, CCNA2, CCT6B, CD14, CDC23, CDC50A, CDH23, CELSR1, CHEK1, CKAP5, CLASP2, CNIH2, COL5A1, CTDP1, CUL4A, CXADR, DDX17, DICER1, DLX1, DNM1L, DNM2, DTNA, ENOPH1, ESR1, FGF10, FGFR2, FHIT, FOXO3, GBF1, GNMT, GPSM2, GREM1, GRIK5, GRIN2D, GSS, GSTA5, GTF2H3, HDAC1, ICAM1, IGF2BP3, IGSF21, IK, ITPR2, KAT14, KAT7, KCNB1, KDM4B, KLB, LATS1, LETM1, LIPE, LRP8, MAP2K2, MAP3K7, MAP4K1, MSTN, MYO5C, NCF4, NME4, NOAZFP, NOS1, NPY2R, NR3C2, NR4A2, NUP188, NUP50, OPN4, ORC1, P2RX5, PDE4B, PER1, PIK3CA, PIK3R3, PIKFYVE, PIM3, PINK1, PKP2, PLA2G4C, PLPP3, PLS1, PPP1CA, PPP1R12C, PPP1R16B, PPP1R9B, PRKAA2, PRKAB2, PRKN, PRM1, PSEN1, PSMD5, PTPRJ, RAD23A, RAE1, RBL2, RBM15, RICTOR, RIMS3, RNF125, RNF135, RNF4, RNF7, SFRP1, SIRT4, SLC26A3, SNCA, SNX4, SPIB, SPRR1B, STAR, STAT6, STUB1, SUCLG2, SUN2, TARS1, TAS2R40, TBC1D10A, THBS1, TIPIN, TM7SF2, TNKS2, TRAF3, TRAPPC13, TRIM72, TRPM7, USP8, UTRN, VDAC3, WFS1, WIPF2, WNT1, XIRP2

Column: NIHMS1554664-supplement-Sup_DataSet_4.xlsx-GO_MDD_FB-Unnamed_37
Genes (149): AAAS, AACS, ACSBG1, ACSM6, ACTL6A, ACTN2, ADAMTS9, ADIPOQ, ADRA1B, AICDA, ARIH2, ATP2B4, AURKB, BAIAP2, BFAR, BIRC5, BMERB1, BTBD1, CACNG7, CDC73, CEP43, CHD8, COMT, CORO1A, CPEB2, CRTAM, CYP1A1, DAGLA, DMPK, DNAH1, DNAJA3, DRD2, EGR1, EIF2B2, EP300, FGF23, FGF4, FGF5, FGFR3, FLT1, FSHB, GDI2, GGPS1, GML, GOSR2, GPR83, GSTK1, GTF2F1, HDAC5, IER5, IKBKB, IL17D, JTB, KCNA5, KIF25, KIF3B, KIT, KLHL18, KLHL22, KNSTRN, LETM2, MAML1, MAP2, MAP9, MAPT, MCC, MCOLN1, MDFI, MDFIC, MED15, MEF2C, MICALL1, MTG2, MYH8, MYO3B, NOD1, NR2F6, NR4A2, NRG1, OSR1, P2RX7, PCM1, PDLIM4, PDLIM5, PDPK1, PIK3R2, PITPNM1, PKD2, PLCG1, POLDIP3, PON3, PPM1B, PPP1R13B, PPP1R3B, PPP3CA, PPT1, PRKAA2, PRKCD, PRKG1, PRM3, PTN, PTPRJ, PURA, RAB1B, RAB29, RABL2B, RAC2, RAMP1, RARB, RARS1, RBFOX3, REST, RGS10, RNF8, ROPN1L, SDK1, SEC24A, SIAH1, SIRT1, SLC19A1, SLC27A5, SLC5A5, SMAD3, SMARCA5, SORBS3, SOX10, SPRR1A, STAC3, STAM2, TADA1, TAOK2, TAS2R46, TBL1XR1, TEC, TFDP2, THOC5, TNP1, TOP3B, TPX2, TRAP1, TUBGCP3, TYRO3, UBA7, UBE2B, UBE2J2, UQCRH, WNK1, WNT8B, ZFP36L2

Column: NIHMS1554664-supplement-Sup_DataSet_4.xlsx-GO_MDD_FB-Unnamed_38
Genes (149): ABCG1, ACSF3, ACTG1, ACTR1B, ACTR5, ADCY2, ANAPC11, AREG, ARF1, ARL6IP5, ASF1A, ATF4, AXIN2, BICD1, BMP2, BRINP1, C5, CACNA1A, CACNA1S, CALCRL, CARHSP1, CCR7, CD207, CD80, CDC73, CDK6, CIT, CLU, COL4A2, COX8A, CTDP1, CTSH, DCTN2, DENND1A, DLG4, DNAI4, DNM1, DONSON, DRD2, DRD3, DUSP6, EDN1, EFTUD2, EIF4A3, EP300, ERBIN, FAP, FGF19, FGF2, FKBP1B, FOXL2, GCDH, GINS1, GPX1, GRIK5, GRM7, H1-7, HIRA, HMGB1, HNF4G, HNRNPD, HYAL1, IDH3B, INPP5A, IPO8, ITGB2, KANSL2, KAT6B, KATNAL1, KLHL24, LCE1D, LRRK2, MAK, MAPKAPK2, MAST1, MICALL2, MYO1B, MYO1G, MYO3A, NCBP2, NDEL1, NDUFAF2, NECTIN1, NOS1, NPLOC4, NSFL1C, NUP188, OSBPL8, P2RX4, P2RY12, PAX2, PCDH17, PER1, PEX6, PHF2, PIBF1, PIK3C3, PIK3CG, PINX1, PLCB3, POLR2F, PON2, PPARG, PPIL2, PPP1R12A, PPP2R2D, PRKCB, RANGAP1, RAPGEF4, RBM4, RFX3, ROM1, SCAP, SCN1B, SECISBP2L, SELENON, SERPIND1, SIRT1, SLC25A23, SLC26A9, SLC4A11, SLC8A1, SLC8B1, SLCO1A2, SMAD4, SNW1, SOX10, SRC, SRP68, STX4, SV2A, TAS2R39, THOC5, TLE5, TLR1, TMEM165, TNKS, TNN, TP63, TPCN1, TRIB1, TRPA1, TUBA1B, TUBGCP6, TXNDC9, UBE2B, UBR5, UFD1, VASP

Column: NIHMS1554664-supplement-Sup_DataSet_4.xlsx-GO_MDD_FB-Unnamed_39
Genes (149): ABI1, ABL1, ADRA1B, AP3B1, APBA1, APP, ATP6V0A4, ATP8B4, BAG5, BANK1, BFSP1, BMP6, BRPF1, CABYR, CACTIN, CALCRL, CAMK2D, CASP2, CATSPER4, CCR7, CDC14A, CDC20, CDK1, CDK5, CDK5R2, CENPM, CHAMP1, CRH, CTDNEP1, CTSC, CXCR4, CYP19A1, DAG1, DAP, DDIT3, DDX17, DNAJC2, DNM2, DNM3, EGR1, EIF5, ELL2, EPHA4, GABRA4, GLI2, GNB1, GPER1, GPM6A, GSTA1, HNRNPD, HNRNPU, HSP90AA1, HTT, INO80, IP6K2, ITGA7, JAK2, KCNIP2, KIF21B, KLC4, KNL1, KRT2, LGALS1, LIMK1, LIPA, LONP1, LRP1, LRP4, LSS, MAP2K6, MAPK1, MCC, MET, MKNK2, MMP3, MTA1, NAA30, NBN, NCKAP1, NCOA1, NCOA2, NECTIN2, NFKBIA, NRXN1, OGDHL, OPRK1, OPRM1, OTOF, P2RX2, P2RX7, PALLD, PCDHB2, PDCL3, PDLIM5, PHF19, PIK3C2G, PIK3CA, PKD2L1, PLN, PLXNA2, PRKD2, PRKN, PSEN2, PSMC6, PTPRD, RAB11A, RANBP1, RANGAP1, RAPGEF3, RBM11, RBM26, RBX1, RHOB, RNF112, RNF8, RPL24, RPSA, RPTOR, SALL1, SCAI, SEL1L, SENP6, SIRT1, SIRT4, SLC1A3, SLC27A5, SLC6A2, SLC9A9, SLITRK3, SNCA, SRC, STARD4, STRN4, STYXL1, SYNPO2, TAS2R43, TBCC, TBK1, TIMM17A, TMEM64, TNFRSF1A, TNKS, TNKS2, TONSL, TRPV5, UBA7, VPS11, VRK1, YIPF2

Column: NIHMS1554664-supplement-Sup_DataSet_4.xlsx-GO_MDD_FB-Unnamed_40
Genes (145): ACIN1, ACOX2, ACSM5, ADIPOQ, ADSL, AGT, AKAP9, AKT1, ANKRD53, ARPP19, ASB2, ASIC2, BAX, BRD4, BST1, CALM1, CCL7, CD8A, CDH9, CDKN2C, CEACAM1, CELF1, CEMIP, CHRNA6, CPEB3, DAB2IP, DARS1, DCTN2, DIAPH1, DNAAF1, DUSP10, ENY2, EP300, EPB41L2, ERBB4, EREG, EXOC2, EZH2, FBXL15, FBXL5, FDPS, FGF7, FGFR1, FLRT1, FOLR1, FOXO1, FZD5, GHR, GRAP2, GSTA2, GSTP1, HACL2, HAND1, HASPIN, HIF1A, HNF4A, IFT25, IK, IRGM, ITGB8, JUP, KCNB1, KCNH4, KDELR3, KIF17, KIF23, LAMC1, LARP1, LETM1, LMO4, LMOD3, LRP1, LYPD1, MAP2K6, MAP3K7, MAPK10, MARCHF5, MCM4, MLIP, MLST8, MYLK, MYO1C, NBN, NEK4, NKX3-1, NOG, NRDE2, NRXN1, OGDH, OPN5, PALM, PDLIM4, PICK1, PIF1, PINX1, PIP5K1B, PLA2G10, POLDIP3, PPARA, PPAT, PPP1R2, PPP3CA, PRIM1, PRKD1, PSEN1, PTPRN2, RAB11FIP4, RAPSN, RASSF7, RBX1, RELA, RHOA, RNPS1, RP1, RYR1, SCAI, SEPTIN5, SIAE, SLC30A3, SLC4A11, SLC8A1, SLC9A1, SMARCAD1, SNCA, SNW1, SRSF5, STK24, TAF6L, TAS2R20, TEAD2, TFEC, THEMIS2, THRB, TIMM10, TNK2, TRAIP, TRIB2, TUBGCP2, TUBGCP3, UBAP2L, UBE2M, UBQLN1, WDTC1, WLS, ZMYND8

Column: NIHMS1554664-supplement-Sup_DataSet_4.xlsx-GO_MDD_FB-Unnamed_41
Genes (144): ACSM2A, ADIPOQ, ANXA1, AP3M1, APLNR, APP, ATP6V0A4, ATP6V1B1, AURKB, BAP1, CACNA1H, CCL1, CCL2, CCL24, CCSAP, CD247, CDC123, CDH3, CDK5R1, CELSR1, CFL2, CHD8, CHKA, CHMP2A, COG2, COX19, CREG1, CRH, CYP7B1, DAG1, DCAF4, DCUN1D3, DDX49, DNAH7, DNAJB6, DNAJC7, DNM2, DNMT3A, DRD1, DRD3, DSG4, DYNC2LI1, EEF1G, EIF3K, EPHB2, ERBB4, F2R, FARSB, FBXL20, FGF8, GABRG2, GCG, GRK4, GRM3, GTF2F1, HADHA, HNF4A, ID2, IL10, IMPDH1, ISG15, KIF20A, LGALS3, LLGL1, LNX1, MADD, MAN1A1, MAP2K4, MAPK10, MAST1, MCOLN1, MDM2, MEF2C, MIER1, MUL1, MYRF, NKX2-1, NOTCH1, NR4A2, NRG1, OAZ3, OLFM4, OPA1, OR51E2, P2RX3, P2RX7, PABPN1, PCDHB3, PDPK1, PDS5B, PICK1, PIGB, PIK3C2B, PIK3R1, PML, PMVK, PPP1CC, PPP2R2B, PPT1, PRKCZ, PRKDC, PRMT5, PSMC1, PSMC6, PTCH1, PTPRG, RAB3B, RANBP1, RANGRF, RAPGEF2, RARG, RASA1, RCC1, REM1, RNF125, RNF20, SAG, SDHAF4, SLC24A3, SOX18, SOX4, STMN2, STX12, STX17, SUN2, SYF2, TADA2B, TAF5, TAS2R30, TENM2, THOC5, TMEM108, TNPO1, TOP1, TOX3, TRPM4, TRPS1, TTPA, TULP3, VRK1, WRN, XBP1, YEATS4, YWHAH

Column: NIHMS1554664-supplement-Sup_DataSet_4.xlsx-GO_MDD_FB-Unnamed_42
Genes (141): ACOX3, ACSL5, ADIPOQ, ADIRF, ARV1, ASB2, ATM, ATP5IF1, AXIN1, BCHE, BCL10, BFAR, BIN3, BIRC2, BRAF, C6orf89, CACNA1E, CAMKK2, CCT4, CD34, CD40, CD81, CNTRL, COG3, COMMD9, CSMD1, CST6, CYP17A1, DRD1, DTL, DUSP2, DYNC2I2, EHD4, EIF4H, ENOPH1, ERGIC1, ESRRA, FBXO28, FBXW7, FCGR3A, FCHSD1, FKBP1A, GAB1, GALK1, GATA4, GINS1, GNAI2, GRID2, GUF1, H2AZ2, HAUS8, HDHD5, HELLS, HNF4A, HOXA9, HSPB1, IGF2BP1, IGSF22, INF2, INTS5, KALRN, KAT14, KCNC1, KCNK2, KIF11, KL, KLHL29, LACRT, LATS1, LCP1, LRP4, MAP3K7, MCRS1, MICALL2, MKKS, MTOR, MVD, NCALD, NEFH, NFKB1, NLRP10, P2RX3, P2RY12, PAK1, PAQR8, PCBP2, PCDHB5, PCID2, PCLO, PDC, PHACTR4, PIBF1, PLRG1, PPP1R1B, PPRC1, PSEN1, PTK6, PTPRC, RAB10, RAB14, RAE1, RANBP2, RANGAP1, RCC1, RHEB, RNF31, ROCK1, RPA3, RPL18, RTN4RL2, SEMA4D, SHOX2, SKAP1, SLC23A2, SLC4A5, SNCA, SOX9, SPAG17, SRSF5, SSH1, STIMATE, STRN3, STX4, SUMO1, TAS2R31, TBC1D14, THY1, TNFRSF1A, TREX1, TRPM7, TRPS1, TUBA4A, TXN, UBE2D1, UBE2D3, VAMP4, VPS33A, VSTM2L, WASL, WNT8B, ZMYND8

Column: NIHMS1554664-supplement-Sup_DataSet_4.xlsx-GO_MDD_FB-Unnamed_43
Genes (139): AADAC, ACTN4, ADGRB3, AFTPH, APC2, ASIC1, ATG7, ATR, BICDL1, BOLL, BUD31, C1QTNF2, CAPRIN2, CCL21, CCND1, CDCA5, CDK5, CENPT, CHFR, CHRNB1, CNEP1R1, CNN2, COL7A1, CTTN, CYLD, DNAL1, DRD2, EDN1, ELL3, EPC1, FASN, FBXW7, FCRL3, FGF10, FGF18, FGF4, FGF6, FIS1, FOXO1, GJA1, GNGT1, GPATCH3, GPX1, HDAC4, HERC1, HIF1A, HIP1, HYDIN, ID3, IL17A, INCENP, IRS2, KCNC2, KDM3A, KIF20B, KIF23, KLHL7, LEP, MAGI2, MAK, MAPK14, MAPK3, MAPRE3, MBIP, MEF2C, MEGF11, MFHAS1, MTA2, MYLK2, NBR1, NCS1, NEK6, NFATC1, NFKBIA, NKX2-2, NOS1AP, NR1D2, NR4A2, NUTF2, OPRK1, P2RX2, PABPN1, PAX5, PCBD2, PCDHB6, PDCD5, PDGFRA, PIK3R1, PITPNM2, PLPP3, PLPP4, PPARGC1A, PRPF6, PSEN2, PTPRT, RAB20, RAC1, RACK1, RAD51B, RANBP6, RARG, RBM14, RC3H1, RHOA, RIGI, RRAS2, RTF1, SBF2, SELENON, SERPINE1, SETD2, SFRP1, SIRT4, SLC22A4, SLC8A3, SNX19, SPEF1, SPRR4, STARD5, STK17B, STK24, SUPT3H, SYT10, TACR1, TAS2R38, TESC, TJP1, TLR4, TLR5, TMEM14A, TMEM38B, TP53, TRIP4, TYRP1, UNC13B, URI1, WARS2, YWHAE, ZNF385A

Column: NIHMS1554664-supplement-Sup_DataSet_4.xlsx-GO_MDD_FB-Unnamed_44
Genes (133): ABCG4, ACSM4, ADARB1, AGAP2, AKAP6, ANK3, ANXA4, ATP1B1, BIRC2, BMP2K, C5, CACNA1S, CACNB3, CALM3, CATSPERZ, CCNT1, CENPE, CEP97, CPEB1, CRK, CTCF, CUL2, CXCL9, CYP17A1, CYP8B1, DARS2, DBH, DCAF10, DDHD2, DDX50, DIAPH1, DNAH3, DNAJC2, DUSP5, ELANE, ELAVL4, ELOVL6, ESRRA, FBXW11, FCGR1A, FGF17, FSD1, GHR, GJA10, GLI1, GMEB2, GORASP1, GSK3B, HBEGF, HCK, HMGA2, HSF1, HTR2A, HTT, IFT54, INCENP, JAKMIP1, KCNK16, KIF18A, KLB, KMT2A, LHPP, LMOD2, MAPK3, MAPKAPK3, MAPRE1, MBD2, MCHR1, MED19, MEF2A, MEPCE, MICAL1, MTFP1, NCKIPSD, NDRG1, NHERF2, NME8, NR2F1, NRAP, NUP93, OPRM1, OSBPL8, OSTN, P2RX7, PAX2, PCDHB7, PDHX, PDPK1, PDPR, PIK3R1, PIM3, PKP3, PLA2G4A, POLR2C, PPARG, PPARGC1A, PPP1CB, PSEN1, PSMC1, PTPRJ, PURA, RAE1, RAPGEF1, RDH13, RGS4, RIPK1, RIPK2, ROCK1, SCNN1A, SGPP2, SH2B2, SHANK1, SIRT5, SLC22A5, SLC44A1, SNX21, STX1A, SYT11, TADA1, TAOK2, TIMM13, TMOD1, TNFSF4, TUBGCP4, TUBGCP6, TXNDC9, UCN, USO1, WNT11, ZMYND8, ZNHIT1, ZW10, ZWINT

Column: NIHMS1554664-supplement-Sup_DataSet_4.xlsx-GO_MDD_FB-Unnamed_45
Genes (129): ADAMTS1, ADM, AKR1C1, ANP32E, ARPC1A, ARV1, BANK1, BBS4, BIRC6, BOD1, BRF2, CDC73, CDH8, CDKN1B, CFAP298, CHEK2, CHMP4B, CHRNA4, CIB1, CLIP2, CNR1, CORO1A, CUBN, CYLD, CYP1B1, DAB2IP, DCAF11, DCLRE1C, DERL2, DHCR7, DLD, DRD2, DRD3, EAPP, EZH2, FBXL20, FER, FGF1, FGF12, FGF22, FGF5, FN1, GABRG2, GAL, GALR3, GCK, GGA3, GNAO1, GRIK2, GSK3B, HAT1, HDAC4, HIPK1, HYAL1, IQGAP1, ITGAV, KAT6B, KBTBD4, KCNK6, KIF11, KLHL42, KRT17, LCE3A, LILRA4, MAPT, MCL1, MEF2C, METTL21C, MIP, MTCL1, MVK, MYBPHL, MYO5A, NAA11, NEK4, NOS1, NOS1AP, NOS3, NOX4, NR2F1, NR2F2, NUTF2, OIP5, P2RX3, PCDHB15, PDP1, PPP1R13L, PPP3R1, PRKCA, PROX1, RAB11FIP5, RAD51D, RARB, RLN2, RORB, RPE65, SCN2A, SFRP1, SKAP1, SLC18A2, SLC25A1, SLC26A4, SLC8A1, SLC9A8, SNAPIN, SNX10, SOX4, SQSTM1, SRF, STAU1, STK24, SUCNR1, SUPT20H, SYNGR3, SYNJ1, TCIRG1, TGFB1, TLE2, TRIM36, TRMT1L, TWNK, UBE2B, UBE4A, WASF3, WDR59, YWHAQ, ZC3H12A, ZNF580, ZNHIT1

Column: NIHMS1554664-supplement-Sup_DataSet_4.xlsx-GO_MDD_FB-Unnamed_46
Genes (127): ADD1, AKAP6, AKR1C4, ANAPC13, ANKRD28, ATP5F1B, AURKA, BCL10, BOD1, BUB1B, C1QTNF1, CBL, CDH6, CEMIP, CEP76, CHAT, CHORDC1, CLCN3, CNOT2, CRK, CRYM, CTNNA2, DNAH8, DNM1, DNMT3A, DUSP6, DYNC1H1, ECHDC1, EGFR, ELMO1, ELOF1, ENO2, EPB41L4A, EZH2, FGF2, FGFR1, FGFR4, FXYD3, GAB1, GHRL, GPM6A, HAUS6, HPS4, IHH, IL1A, KAT6B, KCNC2, KIF2C, KLHL24, LARP1, LCE3E, LIFR, LRP2, LRP4, LSM11, LYN, MAPK3, MAPT, MEF2A, MFF, MTOR, MYO15A, NBN, NEK2, NOP53, NR2C2, NRBP1, NT5DC2, NUGGC, NUP93, OPN1SW, P2RX6, PCDHB2, PDGFRB, PDPK1, PEX5, PGAP2, PHF19, PIEZO1, PIH1D1, PLA2G2D, PLCB4, PLIN3, PML, PPP1R3G, PPP2R2A, PPP3CB, PSMA6, RECQL5, REST, RET, RFX2, RHOC, RPS7, RXRA, SCT, SGCZ, SH3GL1, SLC22A6, SLC26A3, SLC4A10, SP1, SSH1, STEAP4, STK36, SYT4, TAL1, TDO2, TFAP2A, TLR9, TMED5, TMEM127, TNFAIP3, TNKS2, TPM3, TRAT1, TRIM28, TRIM63, TRMT13, TRPC4, TSG101, TWIST2, UBE2D3, UBR5, WNT5A, XRCC3, ZNF365

Column: NIHMS1554664-supplement-Sup_DataSet_4.xlsx-GO_MDD_FB-Unnamed_47
Genes (120): ACTA1, ADIPOQ, AKT1S1, ARPC1B, ASAP3, BLM, CACNA1I, CALCA, CAMK2N2, CASC3, CCL20, CCNE1, CD86, CDC16, CFAP100, CNTRL, COMT, CPT1A, CRK, CRTC3, DDX5, DLX1, DNMT1, DYNLL1, EGF, EIF4H, FAAH, FGF10, FGF19, GATA6, GNAI1, GSTP1, HCN1, HIKESHI, HOMER1, HTT, IFT25, IGFBP3, ITGA8, JPH1, KCNH4, KIT, KLC1, LAMP5, LCE5A, LHX2, LMCD1, MAGI2, MALRD1, MAP2K1, MAPKAPK3, MCM4, MFHAS1, MITD1, MLLT1, MYH15, NBN, NCOA1, NEK6, NEK7, NFKBIZ, NME5, NOL3, NOP53, NSMCE2, NT5C3A, NUBP1, P2RX2, P2RX4, PAQR7, PCDH12, PCDHB5, PDE7B, PDE9A, PDK1, PEX5L, PINK1, PITPNM3, PKD2, POLR2I, PPARA, PRG3, PRNP, PSMC3, PSME2, PTGS1, PTK2B, PTPN23, PTPN6, PTPRD, RAPGEF2, RBM4, RHOA, RNF141, SAG, SASH1, SCN9A, SEC13, SEL1L, SFRP1, SLC26A1, SLC26A6, SLC5A9, SMC3, SNCA, SNX6, SREBF2, STAC, SYNDIG1, SYT6, TAF6L, TBC1D4, TDP2, TNNI3K, TOMM22, TPX2, TRIP4, TRPM2, TSPAN2, VAMP2

Column: NIHMS1554664-supplement-Sup_DataSet_4.xlsx-GO_MDD_FB-Unnamed_48
Genes (118): AAAS, ABLIM3, ACMSD, ADRM1, AKT3, AMACR, ANAPC5, ANXA11, ARHGAP28, ATP2B1, ATP5PB, B3GAT3, BAG5, BIRC2, CAMK2D, CASC3, CCSAP, CNOT6, CRAT, DBF4B, DDA1, DENND4C, DHX58, DNAAF5, DNAJA1, DNAJA3, DRD1, DRD5, DYNC2I1, EHD1, EIF2B5, ERCC2, ESPNL, ESRRG, FBXO7, FGFR3, FOXA1, FRS2, GABRG2, GDAP1, GDF9, GOT2, HAUS1, HAUS4, HSBP1, IL1R1, KCNK10, KIF3A, KLHL20, LCE1E, LMNA, LRRTM2, MALSU1, MAP4K1, MDFIC, MEAK7, MXI1, MYO10, NACA, NCK1, NEUROD2, NKX2-1, NLGN1, NOLC1, NOP53, NR2F2, NUP88, PARD3, PCDH17, PDE3A, PDLIM4, PIK3C2G, PIKFYVE, POLR1F, PRC1, PRDX6, PRIM1, PRKACA, PSMD9, PTF1A, PTGES3, PTPRN2, RAB10, RAB11FIP5, RABGGTA, RECQL4, RNF8, RPP40, SASH1, SLC17A6, SLC17A7, SLC8A2, SLC9A1, SMAD4, SMARCD3, SMC3, SNCA, SON, SREBF1, STK38, STMN2, SUDS3, TBC1D20, TGFB3, TP53, TRPV1, TRPV4, TUBGCP2, TULP3, URI1, VPS26B, XCL1, XRCC3, YEATS2, YWHAE, ZAP70, ZFP36L1, ZNF304

Column: NIHMS1554664-supplement-Sup_DataSet_4.xlsx-GO_MDD_FB-Unnamed_49
Genes (116): ACKR2, ACOT2, AIRE, AKR1B1, ANK2, ASF1B, AVPI1, B4GALT1, BCHE, BCL2, BIRC5, BMP10, BMP6, CAPN3, CASQ1, CCL19, CDK18, CHMP2A, CIT, COL6A1, CREM, DHX15, DNAI4, DNAJC3, DRC4, DTD1, EHD1, ELP3, ERGIC3, ESRRB, FBXO44, FBXO9, FGF23, FGF7, FOSB, FOXO1, GABRB2, GALR1, GFAP, GHRHR, GLMP, GSDMD, H3-3B, HAUS8, HNRNPU, HOXA9, HPX, IFNG, IL36R, IRS1, ITCH, ITGB6, KDELR1, KDM4B, KIF27, KIF4B, KREMEN2, KRT10, LMCD1, MAP4K2, MEAF6, MTMR12, MYBPHL, NPHP4, NTRK1, NUP88, P2RY1, PABPC1, PACRG, PALB2, PCDHB8, PDZK1, PFKL, PGAP1, PIK3R1, PLCXD3, PPID, PTGS2, PTPRN2, PXN, PXYLP1, RACGAP1, RXRA, SAMM50, SCARB1, SDK1, SECISBP2, SFRP5, SGK1, SLC17A8, SLC26A7, SLC7A8, SOD1, SP4, SPC24, SRF, SRSF1, STX17, STX4, TAF6, TEKT2, TERT, TFDP2, THG1L, TOMM70, TOP1, TRPC4AP, TRPV4, TUBB4A, TYK2, UBE4A, UBTF, WASF2, WNT10A, YWHAE, ZDHHC8

Column: NIHMS1554664-supplement-Sup_DataSet_4.xlsx-GO_MDD_FB-Unnamed_50
Genes (110): AKAP8, AMBRA1, ANK3, ATP6V0D2, BUD31, CBL, CCNK, CCSAP, CD3G, CD80, CDK7, CHRNA4, CLASP2, COL8A1, COPB1, CXCR4, DDB2, DDX25, DIO3, DPCD, DPYSL2, DYDC2, EDN1, EIF2B1, EIF4E3, EIF4G2, ENDOG, ENO1, ERBB2, EVI5L, FBXL4, FER, FGF12, FSD1, GPX1, GRIK5, GUCY2D, HAND2, HOMER2, HYAL1, ID1, IFT74, IK, IQGAP2, ITGA4, KCNK16, KIF20A, KIF3A, KIF5A, KMO, KRT8, LCE1A, LLGL1, LYPLA1, MAP9, MAPK1, MGLL, MSH6, MYOG, NAA15, NOX4, NR2E1, NSD2, NTRK2, OXA1L, PARL, PCDHB10, PEX14, PIK3CD, PKD2, POT1, PPARA, PPARD, PPP2R2B, PPP2R5E, PRL, PTP4A3, PTPRJ, RAB11A, RAB1A, RAP2A, RARG, RNF2, RNPS1, RORB, RPL31, SCYL2, SGK1, SIGMAR1, SIRT1, SLC25A17, SLC45A3, SLC5A3, SLC9A1, SLF1, SNCA, SREBF1, STOX1, SUPT6H, TESK1, TH, TLE5, TLR2, TMED2, TP53INP2, TRIM49, TRMT5, TRPM2, TUBG1, UBTF

Column: NIHMS1554664-supplement-Sup_DataSet_4.xlsx-GO_MDD_FB-Unnamed_51
Genes (108): ABLIM1, ACOT7, ACTN1, AKAP6, AKT1, APC2, ARPC5, ASF1A, ATG13, ATP2A3, AURKA, BAX, BIN3, CACNA1I, CALB1, CAMK2D, CAMKK2, CAT, CDC73, CDCA8, CDT1, CES1, CLIP3, CPEB1, CUL4A, CYP11B1, DDX25, DDX6, DNAAF19, DNAH3, DRD1, DRD2, DTD2, EIF4G1, ESRRG, EZH2, FARSB, FCRL3, FGF4, GBP3, GDNF, GLP1R, GLS, GNAI1, GNAS, GRB2, GRM5, GRWD1, GZMB, ICAM1, KASH5, KCTD10, KLF4, KRT15, LCE4A, LEPR, MAP1S, MBD2, MEAF6, MED31, NALCN, NEK6, NOTCH1, NRG1, NTRK2, OXTR, PCDHB14, PDE4B, PDE6A, PFKFB2, PIK3CA, PKN1, PLBD1, PLK1, PPP4R1, PRKCG, PSEN1, PTK2, RAB11FIP3, RASD2, RNF19B, RXRG, SCG3, SEC31A, SLC10A2, SLC26A2, SLC7A4, SMOC2, SPPL3, SRI, ST8SIA1, SUFU, SYTL1, TADA2B, TCIRG1, THY1, TMED7, TMEM165, TOLLIP, TOPORS, TRIB1, TSC1, UBE2B, USF2, VAV1, VILL, VPS26C, ZNF365

Column: NIHMS1554664-supplement-Sup_DataSet_4.xlsx-GO_MDD_FB-Unnamed_52
Genes (109): ACSL3, ADCY5, AKAP13, ANK2, ANXA1, ASCL1, ASIC3, ATF4, ATP8A2, BAG2, BBS1, BRAF, CBL, CCNH, CDK5R1, CNTROB, CR2, CREBZF, CRK, DCAF5, DDX55, DNAI3, DNM1L, DUSP2, EGR1, FGF1, FRK, GAS2, GPLD1, GRIN2A, HMGA2, HOMER1, HYCC1, ID2, IL1B, INPP5F, KCNK10, KDM2B, KEAP1, KIF21B, KIRREL3, LCE2A, LGMN, LIMS2, LPXN, LRP8, MAGI1, MAP7, MARK1, MCL1, MET, MGLL, MTPN, NCAPH, NDEL1, NEK9, NFKB1, NOLC1, NPY2R, NUP98, P2RX7, PCDHB12, PIEZO1, PIK3R1, PLA2G12A, PLA2G3, PLCB2, PLCL1, PLD1, PLEKHG2, PPARGC1A, PPP1R12B, PRDM13, PRKAA2, PSMA2, PTPN11, PTPRS, QARS1, QRSL1, RAB11FIP4, RAB3B, RACGAP1, RIGI, RNF130, RORB, RUVBL1, SCD, SETX, SH3RF2, SIN3A, SLC25A1, SLC9C2, STXBP5L, TAOK3, TCF7, TEKT1, TIMM9, TLN1, TMIGD3, TOMM40L, TRIM28, TRPM8, UBE3D, USO1, VCP, VMA22, WNT5B, YWHAH, ZC3HC1

Column: NIHMS1554664-supplement-Sup_DataSet_4.xlsx-GO_MDD_FB-Unnamed_53
Genes (107): ABL1, ACTN2, ACVR2A, ANAPC11, ARID3A, ARL6IP5, ASS1, ATP1A1, ATP1B2, AZGP1, BAIAP2, BIRC2, BMP2, BRMS1, CAV3, CBR4, CBY1, CDHR3, CHRD, CNOT4, COQ8A, DAPK3, DCTN3, DDX5, DGKD, DPYSL4, DRD1, DTD1, E2F1, EGFR, ELP2, ENO1, ERBB2, EREG, ESPL1, EXOC4, FBXL15, FBXL5, FBXW7, FGF1, FOS, GPD1L, GPM6A, GPR37L1, GRIA2, GRIN2D, GSTO1, HAUS4, HIF1A, HMGCR, HSP90B1, IRS2, KCNB1, KIF17, KIF26B, LCE2C, LRRC47, MAGOHB, MAK, MBD6, MCM9, MEF2C, MIEF2, MMP9, NAA38, ODAD2, P2RX2, PAK1, PALS1, PDCD6IP, PDE6B, PDE7A, PELO, PLA2G3, PPP1R13B, PPP2R2B, PTGIS, PTN, RAB11FIP5, RAB35, RCAN1, RRAGC, RWDD3, SLC35B3, SLC5A8, SLC9A1, SMC3, SPICE1, SPPL3, SRF, STK38, SYPL2, TECR, TET1, TNR, TRIB1, TRIM23, TRPA1, TUBB2A, TWNK, UGGT1, USP8, VDR, WNT10B, WNT5A, ZNF304, ZRANB3

Column: NIHMS1554664-supplement-Sup_DataSet_4.xlsx-GO_MDD_FB-Unnamed_54
Genes (107): ACTN4, ACTR1A, ADAM8, AEBP2, AKAP5, APPL2, ARIH2, ASCC3, ATG13, ATM, BMF, CALM3, CAND1, CASP2, CDC23, CDH15, CDK1, CDK9, CFL1, CHRNA2, CIT, CNN3, CNR2, COX18, CUL2, DCAF6, DENND2A, DHX58, DLL3, DMAC2L, DPYS, DRD2, DUSP10, DUSP16, ECPAS, EDN1, EFR3A, EHD1, ELK3, EP400, FEN1, FGF3, FGFR1, FMN2, FOXP1, GADD45A, GCG, GGT5, GNAT2, GRIK5, GRIN2D, GRM5, HHEX, HYAL1, ICAM1, IL1A, IL1B, KIF15, KLC4, LCE2D, LRP2, MAP2K2, MAP9, MAPKAPK3, MTOR, MTRFR, NALCN, NCK1, NPTN, NRP1, NT5C1A, P2RX7, PARK7, PARP11, PAWR, PER1, PGAM5, PLA2G5, POU4F1, PPP1R15B, PSEN1, PVR, RAN, RECQL5, RELN, RNF7, RPL24, SH3GL1, SIGMAR1, SLC25A17, SLC34A1, SLC4A2, SLC8A3, SNAPIN, SNX3, SRI, STARD4, STAT6, TERF2, TRIM37, TTLL1, TTLL6, TUBB2B, TWIST1, UBE2B, WIPF2, ZMIZ2

Column: NIHMS1554664-supplement-Sup_DataSet_4.xlsx-GO_MDD_FB-Unnamed_55
Genes (105): ACVR2A, APIP, BAHD1, BAIAP2, BCL2, BICD1, CA7, CACNG7, CHD8, CHMP4C, CHRNA3, CNIH3, CPEB3, DIAPH1, DLX1, DMTN, DNAI2, DPP4, DTD2, DTL, E2F3, EFHC1, EIF2B4, EPO, FBXL20, FCRL3, FERMT2, FGF14, GDAP1, GGT1, GOLPH3, GRID2, HBEGF, HDAC2, HMGCL, HNF1A, IFT27, IL1A, ITGB5, JPH2, KAT2A, KCNB1, KCNE1, KDM3A, KIAA0319, KIF11, KIF23, KIF6, KLHDC3, KLHL18, LARS1, LATS1, LCE3B, MAP2K6, MMP3, MORF4L1, NCAPG, NCBP1, NECTIN2, NODAL, NUDCD2, NUDT1, NUP107, OPRD1, OR56A1, OSBPL8, PANK2, PCNP, PCSK5, PDP1, PIK3AP1, PIK3C2B, PIK3C3, PIK3R4, PLRG1, PLTP, POU4F1, PPM1F, PTGIS, PURA, RAB4A, RAP1A, RCAN1, RPA2, RTN4, SCN5A, SEMA3A, SHANK2, SHC2, SLC34A1, SLC9A1, SLF1, SMCR8, SNCA, SNX33, STMN1, STX17, SUB1, TDP2, TRIM32, TUBGCP4, UBASH3A, UPF3A, VPS4A, ZAP70

Column: NIHMS1554664-supplement-Sup_DataSet_4.xlsx-GO_MDD_FB-Unnamed_56
Genes (106): ABHD12, ACTC1, ACTG1, ACTR2, AHI1, ALDOA, APC, ASIC2, ATCAY, ATP6V0E1, AVPR1B, CALM1, CALM3, CD3G, CDC7, CFAP46, CHD4, CHI3L1, CIB1, CLIC4, COL1A1, CORO1A, CPSF6, DCDC2, DLX2, DNAJC13, DSC2, DYNC2LI1, ECE2, EIF2AK3, EIF2B5, FBXW2, FGF18, GDF15, GRID2, GSK3B, HACD3, HOMER1, HRH3, IFIH1, IRF1, ITPR1, KAZN, KCNN1, KCNN2, KCTD17, KIF14, KIF27, KL, KLHL24, KLHL8, KRT5, LMAN1L, LRP1, MAK, MCRS1, MED23, MMP14, MTBP, MTF2, MUL1, NCOA1, NCOR2, NRP1, OR5T1, PAICS, PDCL3, PDK1, PGAP6, PKHD1, PLA2G3, PLK1, PLPP3, PML, PPP1R12B, PPP1R1B, PPP1R9A, PRKAB2, PSMD3, RABGAP1L, RANGRF, RAP1A, RBCK1, RBM4B, RPS6KA1, RTF1, SGIP1, SH3BP1, SLC26A3, SLC2A1, SLC30A3, SLC41A1, SNX18, SPART, SPTA1, SRSF9, STAT1, STK16, SYNJ2, TACR1, THUMPD3, TIMM44, TLR9, UFSP2, VDAC1, XPO6

Column: NIHMS1554664-supplement-Sup_DataSet_4.xlsx-GO_MDD_FB-Unnamed_57
Genes (104): ABAT, ACADM, ACTB, ADNP, ADPRHL1, ANKLE2, AQP1, ARG2, ARL8B, ASF1A, BCL2, CACNA1C, CACNA1H, CAMK2D, CDC6, CDKL1, CEMIP, CFAP53, CHRM3, CIB2, CRKL, CTNND1, CYLD, CYP2D6, DRD2, DSG3, DSTYK, DUSP2, ESPL1, FANCL, FARP1, FGF20, FGFR1, FRMD6, FZD1, GRIK3, HDAC3, HMGN3, HPN, HSPH1, ID1, IMPA1, IRAK2, IRS1, KCNB1, KCNE2, KIF7, KLHL22, KLHL3, KMO, LCE1B, MAP3K10, MAT1A, MED23, MSL1, NARS1, NFE2L2, NFKB1, NR2E1, NRG1, NRN1, NUP62, OXT, PARK7, PASK, PDCD5, PGLS, PHF13, PIRT, PLAGL1, PML, PPARGC1A, PPAT, PPP1R16A, PPP1R9B, PRKN, RBM4, SCYL1, SETDB1, SGPP2, SKIC8, SLAIN2, SLC38A2, SRC, SRSF3, SRSF9, STK11, TCF4, TNFRSF21, TOMM20, TRAPPC12, TRAT1, TRIM54, TRIM6, TRIOBP, TTF2, TXNDC9, UBE2C, VPS11, WFS1, WNT11, WNT5A, XRCC3, ZNF268

Column: NIHMS1554664-supplement-Sup_DataSet_4.xlsx-GO_MDD_FB-Unnamed_58
Genes (102): ACTR1A, ADORA2A, AKAP6, ANXA1, APOA1, ARID5A, ATP10B, ATP6V1D, ATP8B4, AZIN2, BIRC2, BMP2, BRD4, BSN, CALM3, CARS2, CCT7, CDH5, CEP43, CHORDC1, CHRNA4, CNR1, CYP4F11, DAAM2, DMXL1, DOC2A, DRD1, DSG1, EIF2B2, EP300, ERN2, FBXO25, FBXW7, GNLY, HDLBP, HSPA9, HTR1B, ITGB2, JPH1, KIF4B, KIT, KMT2A, LIPE, LSM10, MEF2C, MTRFR, MYO1A, MYO1C, MYO7A, NR1D1, P2RX3, P2RX4, PDGFRA, PICK1, PINK1, PKD2, PLCB3, PLEKHG2, PM20D1, PPM1M, PPP4R2, PRKAA1, PSRC1, PTPRD, RABGEF1, RAP1A, RBBP6, REXO2, RIMS1, RIMS3, RNF19B, RNF8, RSPH9, SCN1B, SH2B2, SH3GL3, SHANK3, SORBS1, SPRR2B, SRC, SRSF3, STK25, SUPT3H, TAOK2, TBP, TBX18, TDO2, THRA, TIMM50, TMED2, TNKS, TOMM5, TPM1, TRMT10C, TTC28, UBE2L3, UHRF2, VAPB, XBP1, ZC3H12A, ZMPSTE24, ZRANB3

Column: NIHMS1554664-supplement-Sup_DataSet_4.xlsx-GO_MDD_FB-Unnamed_59
Genes (101): ACTA1, ADIPOQ, AKAP5, ANKRD13C, ASCC3, AURKB, BAX, BBC3, CA2, CACNA1S, CARD11, CBFA2T3, CBL, CCDC63, CCND2, CCNH, CD3D, CDC5L, CDCA8, CHADL, CNIH3, CTH, DDX54, DLL1, DSC3, EPHA4, EPRS1, FBXL5, FOXO3, GBP5, GLIS2, GPR68, GRIK5, HACE1, HCN1, HTT, IFT52, IRAK2, ITGA5, KAT7, KCNN2, KDM4B, KIAA0586, KIF11, KIFC2, KLB, KLC1, KLHL35, KMT2A, LATS2, LCE1C, LDLR, LMTK2, LRP11, LRRC52, MAP3K7, MCAM, MCAT, MDM2, MRPL18, NABP1, NEK6, NEK7, NEUROG1, NLRC4, NMI, NPTN, NPY2R, NRG2, NTRK2, NUP155, OPRM1, PAK5, PARK7, PDP1, PLAAT4, POLR2D, PRKCD, PTGES3, RUFY1, SCN2A, SEC24D, SEPTIN3, SH3GL1, SHMT1, SLC26A9, SLC27A5, SLC51B, SMARCA5, SPTBN5, SRF, TCERG1, TGFB1, THY1, TRPV4, TRRAP, TSC1, WDR41, WNT6, XIRP2, ZBTB16

Column: NIHMS1554664-supplement-Sup_DataSet_4.xlsx-GO_MDD_FB-Unnamed_60
Genes (99): ACSBG2, AKT3, AMBRA1, ANK2, AQP11, ARL3, ATAD2, CACNG7, CALM1, CAMSAP3, CAND1, CAP2, CAPZA1, CDK5R2, CHP1, CHUK, CYP27B1, DDX39A, DGKB, DNHD1, DRD3, DSC1, EAF1, ECD, EGR1, EIF2AK4, EOMES, EPHX2, ERN2, ERRFI1, FGF17, FKBP1B, GRID2, GSK3A, GSN, HAT1, HRNR, HSPH1, IGSF9B, INPP5D, IRS2, ITGA6, ITGB5, ITPR1, JPH3, KIF20B, KIF5C, KLHL1, KLHL42, LARS1, LCK, LMOD1, MCM5, MMP2, MYC, NAT10, NCBP2, NCS1, NRG1, OXR1, OXT, PCDH17, PDIA6, PEDS1-UBE2V1, PER1, PKD2, PNPLA3, POFUT1, PPP1R36, PRKN, QKI, RAD51B, RAPSN, RC3H1, RGS8, RHOBTB3, SAXO6, SCN7A, SEPTIN1, SIRT1, SLC17A7, SNX27, SPEF1, SPRED1, STARD7, STXBP3, SUB1, TAOK3, TENT4A, TFDP2, TIMM22, TRAF3, TRIP11, TRMO, TUBGCP3, UBE2B, USP16, YWHAZ, ZWILCH

Column: NIHMS1554664-supplement-Sup_DataSet_4.xlsx-GO_MDD_FB-Unnamed_61
Genes (98): ACTL7B, ADRA1A, APBB1IP, APOB, ASIP, AURKA, BAG5, CA1, CCSAP, CD247, CDA, CDH9, CDKN2C, CENPE, CFAP91, CHD6, CTTN, DCTN2, DNAJC27, EAF2, ENY2, FBXO4, FBXO9, FGF5, FGFR4, FHL2, FOXJ1, GABRA2, GAP43, GNAS, GUCA1C, HAMP, HCK, HCN4, HNRNPD, IDO2, IL6, IRS2, ITFG2, ITGB4, JUND, KCNC2, KCNH1, KCNT1, KIF5B, KLHL22, KPLCE, KPNA2, LDAH, LRP8, MAP3K7, MDFIC, MELK, MIB1, MICAL1, MOV10, MYO5C, NAT8, NCAPH, NEK2, NINL, NLRP1, NOTCH1, NR3C1, NT5C3A, NUP155, OPRK1, OR13F1, PCDH8, PDCL, PGF, PIK3CD, PLCB1, PMPCB, PPP1R14D, PRDX1, RAB39A, RAP1A, RBBP4, RCC1, RNF114, RTF1, SENP6, SHANK3, SLC12A5, SLC1A6, SLC25A17, STXBP5, SUB1, TBX20, TOMM7, TRIM32, TRNAU1AP, TSC1, UBASH3B, UCK1, VDR, VRK1

Column: NIHMS1554664-supplement-Sup_DataSet_4.xlsx-GO_MDD_FB-Unnamed_62
Genes (98): ACSS2, ACTN2, ADD3, AHCY, AMHR2, ANAPC1, ATP8A1, AXIN1, BBS7, BTG3, CA9, CALM3, CASP6, CDK10, CDK2, CDKN1A, CEP70, CFAP73, CINP, CKAP5, CNN3, CNOT2, CRTC2, DAG1, DAGLA, DDX27, DPY30, DYNLL2, EFR3B, EGR2, EIF3C, EIF4ENIF1, FBXL12, FBXL4, FBXW2, FCGR3A, FGF19, FGF2, FOXB1, FRS2, GABRG2, GSTZ1, GTF2H2, GYPC, HECW2, IFT52, KAT2B, KDM2B, KIF2C, LORICRIN, LRP4, LTBR, MAP1S, MAP3K10, MAP3K7, MAPK1, MAPK15, MAPRE1, MARCHF1, MICALL2, MYBPC2, MYO1A, MYO1C, MYO1H, NARS2, NCBP2, NCF2, NCOR2, NKX6-2, NSFL1C, PARK7, PITRM1, PKD2L1, PLPP3, PPP1CC, PRNP, PSAP, RAD50, RPS15, SCN1B, SCN3B, SDHAF2, SERP1, SHANK2, SIRT1, SLC38A4, SLC9A9, SOX17, SSH1, STK11, SUPT7L, SURF4, TANK, TEK, TMEM163, TRIM28, TSC1, URB2

Column: NIHMS1554664-supplement-Sup_DataSet_4.xlsx-GO_MDD_FB-Unnamed_63
Genes (98): ACVR1B, ALKBH8, ANAPC5, APBA1, AREL1, AVP, BACH1, BAG5, BBS4, BCL2L13, BDNF, BUB1B, CACNA1H, CDK4, CDKN1A, CEP97, CLYBL, CPEB4, CPNE3, CTC1, CTTN, DBNL, DCTN3, DDX31, DNAH12, DNAH17, EGF, EGR1, ELFN2, FBXL16, FGD2, FOXF1, GAPVD1, GIPC1, GNAO1, GPLD1, H3-3A, HNRNPD, HTR2A, IL1RN, INA, ITGA8, KAT2B, KCNG4, KIF16B, KIF3B, KPNA7, LEO1, MACROH2A1, MMP24, MORC1, MPPE1, MXI1, NAXE, NCOA5, NEK6, NFATC1, NFIA, NPFF, NRXN1, NT5DC2, P2RX1, PBX1, PCDH10, PIK3CG, PLPP4, PNPLA8, POLR2K, PPIF, PPT1, PRDX6, PRKAA2, PROX1, PRR9, PTPN1, PTPRN2, PURA, RAE1, RELA, RGCC, RPS15, RWDD1, SLC13A5, SLC8A1, SRF, SRSF7, STK39, TARDBP, TENM4, TPCN2, TPM4, TRAF3, TRAT1, TTBK1, TUBGCP2, UBL5, WLS, XBP1
